Paper: PMC12827591
Gene lists read by software from the paper's tables and supplementary files (Rummagene). Names were converted to human gene symbols, whatever the organism studied; row order is not kept.

Column: fnagi-17-1735522.nxml-Table_1-Mask; Supplementary_file_1.xlsx-Sheet1-Supplementary_Table_1_Results_of_gene_burden_testing_for_different_gene_masks_of_candidate_motor_neuron_disease_risk_genes
Genes (24): SELENOV, ATP10A, ACTN3, ANXA4, CFAP206, ANO4, CKAP2L, USP16, CDT1, ANGPTL4, NLRP2, TRIM42, NFX1, FRAS1, COMP, SLC44A3, KLHL32, NEK1, DCBLD1, RIMS2, EPHX1, DYDC2, MAJIN, BLVRB
